Paper: PMC4429865
Source: Rummagene, which extracts columns of genes from supplementary tables. Genes are given as human symbols even where the study used another organism, and not in the table's order.

Column: v1.xml-Table_2-Protein; v1.xml-Table_3-Protein
Genes (15): CCL13 CCL2 CCL5 CRP CXCL11 ICAM1 ICAM3 IGFBP1 IL6 IL6R MMP9 MPO TNFRSF1A TNFRSF1B VEGFA
